Paper: PMC11050855
Source: Rummagene, which extracts columns of genes from supplementary tables. Genes are given as human symbols even where the study used another organism, and not in the table's order.

Column: life-14-00510.nxml-Table_1-CYP
Genes (6): CYP3A4, CYP27A1, CYP27B1, CYP2R1, CYP24A1, CYP11A1
